Paper: PMC4913250
Gene lists read by software from the paper's tables and supplementary files (Rummagene). Names were converted to human gene symbols, whatever the organism studied; row order is not kept.

Column: srep28356.nxml--Gene
Caption: were annotated with respect to the most abundant human cardiac RefSeq transcript using ANNOVAR. **Table 1**  Gene symbol, most abundant cardiac transcript, ORF length, number and type of coding variants observed in EA and AA ARIC subjects, and number of coding variants per coding base for the 28 ID genesANKRD30AATP1B1CAV1CAV2CD59CDH11CDH2CIB1ERBB4KCNJ4KCNK3LRFN2NOS1APNRAPPARVAPKP2PKP4PRKCAPTK2SCN5ASGCZSIPA1L1SLC16A1SLC4A1SLC8A1SPTBN1TLN1TTN
Genes (28): CDH11, ERBB4, CIB1, SIPA1L1, NOS1AP, TLN1, PTK2, SCN5A, PKP4, PRKCA, KCNJ4, KCNK3, ATP1B1, LRFN2, TTN, PKP2, SLC4A1, CD59, SPTBN1, NRAP, ANKRD30A, CAV1, CDH2, SGCZ, SLC16A1, PARVA, SLC8A1, CAV2
